Source: Rummagene, which extracts columns of genes from supplementary tables. Genes are given as human symbols even where the study used another organism, and not in the table's order.

Genes (221): IRF2BPL, BCORL1, PABPN1, CHAC1, CDC42EP1, RNF187, SESN2, VPS37C, ZNF385A, TMEM268, SLC9A8, ZNF286A, UBE2E1, MAP3K8, MTM1, MACROD1, HMGCS1, TPST1, SF1, ADM2, ABCA1, BCL2L1, PCOLCE, HAX1, CEBPG, TNFRSF10A, UNKL, DDX55, AARS1, MATCAP2, MT1G, TCEA1, PSPH, GFUS, GPATCH4, LSM10, NES, PIGO, BACC1, PHGDH, ADAMTS1, ARFRP1, MRPL47, DCPS, STXBP6, DCBLD2, ASNS, INSIG1, CKS1B, UTP4, ALKBH3, BORCS7, PYCR2, PTGER2, SGPL1, WDR74, RECK, ANKRD46, FBXW4, TATDN3, TP53INP1, TMEM74B, LMTK3, AHNAK2, NEFL, CENPL, ATP8B4, PCK2, CYP4F11, PES1, EID3, HSPB3, ECHDC2, DNAJC19, PKD1, PTCD2, CCNY, ELL3, CWC27, TMEM184B, LONP1, LYRM2, NGRN, AIMP2, RPF2, ETV4, GPR137B, FAM24B, WIPI1, ATF5, RCL1, SIPA1L3, EPHX1, HSPA8, HSPA1A, TUBA4A, EGFLAM, ABHD4, IFRD2, SERPINB2, SNUPN, TRIB3, CACNB3, METTL27, LIAS, TAF9, WDR73, IFI27, ZCCHC24, GTF2H3, FAM13B, CNFN, NUAK2, DHRS4L2, MFSD12, COA7, AKNA, DHRS4, MORN4, SMIM19, ADAM17, NAP1L3, POLR1H, CBS, CSF2RA, PPAN, TMEM79, CHIC2, ZNF319, RRAGD, ZBTB17, IDNK, CDC42EP2, ALDH3B1, SLC7A11, IGF1R, ITFG2, TRAFD1, OSR1, BORCS6, SLC7A1, CHCHD4, TRIM61, RB1, DNHD1, NSMCE2, MMD, SERPINB8, IMMP1L, ZNF239, MYBBP1A, ABCA3, MLLT6, TMEM185B, MAGOH, MTHFD2, H2BC12L, BTN3A2, FGFR3, CA9, NNMT, ZSCAN18, SH2B1, NIBAN1, LHFPL2, LMO4, LRFN4, TCEAL3, CPA4, TIMM44, LPL, MDP1, GLS, PBDC1, UBASH3B, TTC5, YARS1, SLC1A5, CADM1, SOX8, CCN5, SLC31A1, EPHA2, MTG1, TUBB2B, ISG15, RAB26, RRP12, EIF4EBP1, RNASEH1, POLR3C, C14orf132, DNAJC11, SLC4A2, EXOSC2, ARPC5L, PIM2, PUS1, ARHGEF2, HMGCR, STAT6, DUS3L, SLC38A1, ESM1, TSEN15, FAM241B, PLCG2, SNRPA, ATP7A, CEBPA, FSCN1, SEC24A, CNPPD1, HSPA2, CCDC102B, H4C3, WDR25, CYP27B1, IDI1, SLC7A5, SLC3A2
Column: pone.0028509.s004.xls-Sheet1-Supplementary_Table_S2_The_list_of_273_differentially_expressed_genes_after_transfection_of_STAT6_specific_siRNA_in_NCI-H460_cells
Caption: list of differentially expressed genes along with their fold changes is provided in the **Table S2**  The list of 273 differentially expressed genes after transfection of STAT6 specific siRNA in NCI-H460 cells. (XLS)  Click here for additional data file

Genes (27): TCEA1, NUAK2, HSPA2, SLC7A1, TNFRSF10A, SERPINB2, ATF5, MTHFD2, PSPH, INSIG1, HSPA1A, TRIB3, HSPA8, CEBPA, MLLT6, ISG15, CEBPG, CYP27B1, PCK2, IFI27, SLC9A8, EPHX1, TRAFD1, ASNS, STAT6, CSF2RA, BCL2L1
Column: pone.0028509.s006.xls-Sheet1-Supplementary_Table_S4_Genes_in_the_most_signifcant_network_identified_by_IPA_with_their_fold_change_in_the_array_data
Caption: network with their respective fold changes in the array data is provided in the **Table S4**  Genes in the most signifcant network identified by IPA with their fold change in the array data. (XLS)  Click here for additional data file

Paper: PMC3230611
